Paper: PMC7876598
Gene lists read by software from the paper's tables and supplementary files (Rummagene). Names were converted to human gene symbols, whatever the organism studied; row order is not kept.

Column: bsr-41-bsr20203565.nxml--Protein
Caption: than −6, between quercetin and the 10 hub genes; the results are listed in **Table 2**  The results of cavity-detection guided blind dockingIL-6TNFSTAT3IL-1CXCL8CCL2ICAM1IL10IL4IL2
Genes (10): CCL2, CXCL8, ICAM1, IL10, IL1B, IL2, IL4, IL6, STAT3, TNF
